Paper: PMC7394158
Source: Rummagene, which extracts columns of genes from supplementary tables. Genes are given as human symbols even where the study used another organism, and not in the table's order.

Column: PDIA-37-96243.nxml--Gene
Caption: genome-wide significance p < 5 × 10–8 in European populations has been presented in **Table 2**  Non-MHC psoriasis genetic risk markers identified by GWAS in European populations at genome-wide significance p < 5 × 10–8 [48, 62]SLC45A1, TNFRSF9IL28RARUNX3Il23RLCE3B, LCE3CLRRC7RELB3GNT2IFIH1PLCL2TP63NFKBIZCARD6ERA PlIl-4, IL-13TNIP1IL12BEXOC2TRAF3IP2TNFAIP3TAGAPELMO1DDX58KLF4ZC3H12CETS1IL23ANFKBIASOCS1FBXL19NOS2STAT3, STAT5A, STAT5BCARD14MBD2TYK2CARM1RNF114UBE2L3
Genes (32): B3GNT2, CARD14, CARD6, CARM1, ELMO1, ETS1, EXOC2, FBXL19, IFIH1, IFNLR1, IL12B, IL23A, KLF4, LRRC7, MBD2, NFKBIA, NFKBIZ, NOS2, PLCL2, REL, RIGI, RNF114, RUNX3, SOCS1, TAGAP, TNFAIP3, TNIP1, TP63, TRAF3IP2, TYK2, UBE2L3, ZC3H12C
